Paper: PMC7528104
Source: Rummagene, which extracts columns of genes from supplementary tables. Genes are given as human symbols even where the study used another organism, and not in the table's order.

Column: 42003_2020_1267_MOESM3_ESM.xlsx-Supplementary_Table_4-Unnamed_3
Caption: A total of 5**1**  Supplementary Data 1–12
Genes (147): AFF1 AR ATF3 BACH2 BATF BCL11A BCL3 BCL6 BCOR BDP1 BHLHE40 BRD4 BRF1 BRF2 CBFB CBX2 CBX8 CCNT2 CDK7 CDK9 CDX2 CEBPA CEBPB CHD1 CREBBP CTCF E2F1 E2F4 E2F6 EGR2 ELF1 ELK4 EP300 ERG ESR1 ESR2 ETS1 EZH2 FLI1 FOS FOSB FOSL2 FOXA2 FOXP2 GABPA GATA1 GATA2 GATA3 GATA6 GFI1B GTF2B HDAC1 HDAC2 HMGN3 HNF4A HSF1 IKZF1 IRF1 IRF2 IRF3 JUN KDM1A KDM4A KDM5B KDM5C KMT2A LMO2 LYL1 MAFK MED1 MED21 MEF2A MEIS1 MYB MYC MYH11 NANOG NCOA3 NCOR1 NCOR2 NFE2 NFYA NFYB NOTCH1 NR2C2 NR2F2 NR3C1 NSD2 PGR PHF8 PML POLR2A POLR3A POU2F2 POU5F1 PPARGC1A RAD21 RARA RARG RBBP5 RBPJ REST RNF2 RUNX1 RUNX1T1 RUNX3 RXRA SAP30 SETDB1 SIRT6 SIX5 SMAD1 SMAD3 SMARCA4 SMARCC1 SMARCC2 SMC1A SMC3 SOX2 SP1 SPI1 SRF STAG1 STAT1 STAT2 STAT3 SUPT20H SUZ12 TAF1 TAL1 TBP TCF12 TCF3 TCF7L2 TFAP2A TP53 TRIM24 USF2 VDR WRNIP1 YY1 ZBTB33 ZNF143 ZNF217 ZNF263 ZNF274 ZZZ3

Column: 42003_2020_1267_MOESM3_ESM.xlsx-Supplementary_Table_9-Supplementary_Table_9_Genes_of_expression_clustering
Caption: A total of 5**1**  Supplementary Data 1–12
Genes (1806): A1CF A2ML1 AADAC AARD ABCA10 ABCA13 ABCA8 ABCA9 ABCB1 ABCC12 ABCC3 ABCC6 ABCC8 ABCC9 ABCG4 ABCG5 ABCG8 ABHD12B ABI3BP ABTB3 ACE2 ACKR1 ACOT11 ACOX3 ACOXL ACP5 ACSL6 ACSS1 ACTA1 ACTA2 ACTC1 ACTG2 ACTN2 ACVR1C ACY3 ADAM12 ADAM33 ADAMDEC1 ADAMTS16 ADAMTS17 ADAMTS2 ADAMTS20 ADAMTS8 ADAMTSL1 ADCY2 ADCY8 ADCYAP1R1 ADD2 ADGRB1 ADGRF4 ADGRG2 ADGRG5 ADGRL3 ADH1B ADH1C ADM ADRA2A ADRA2C ADTRP AFF3 AFM AFP AGMAT AGR2 AGT AGTR1 AGXT2 AHSG AJAP1 AJM1 AJUBA AK5 AK7 AKR1C1 AKR1C2 AKR1C3 AKR1D1 ALB ALDH1A1 ALDH1L1 ALDH1L2 ALDOB ALOX5AP ALPG ALPI ALPK2 ALPL ALPP ALX4 AMBP AMDHD1 AMH AMN AMPH ANGPTL1 ANGPTL3 ANK1 ANKRD1 ANKRD13B ANKRD18A ANKRD18B ANKRD20A1 ANKRD22 ANKRD24 ANKRD35 ANKRD36C ANO3 ANO5 ANTXR1 ANXA13 AOC1 APCDD1L APELA APLN APLNR APLP1 APOA1 APOA2 APOA4 APOB APOBEC3F APOC2 APOC3 APOD APOH APOL1 APOL4 APOM AQP10 AQP4 AQP5 AQP7 AQP9 AR ARHGAP20 ARHGAP40 ARID3C ARL14 ARL4D ARNT2 ARRDC4 ARX ASGR1 ASGR2 ASPG ASPN ASXL3 ATCAY ATF3 ATP10A ATP10D ATP12A ATP13A4 ATP13A5 ATP1A2 ATP1A3 ATP2A3 ATP2B2 ATP2B3 ATP6V0D2 ATP6V1B1 ATP8A1 ATP8A2 AZGP1 B3GALT1 B3GALT2 B3GAT1 BAAT BAIAP2L2 BARHL2 BARX1 BARX2 BCAS1 BCHE BCL11A BCL2 BCL2A1 BEND4 BEST2 BEX1 BEX5 BGN BHMT2 BICC1 BICDL2 BIRC3 BMP3 BMP5 BMP7 BMPER BMPR1B BNC1 BNC2 BNIP5 BOC BPIFA1 BRDT BRINP1 BRSK2 BST2 BTN3A3 C13orf42 C14orf132 C1QA C1QB C1QL4 C1QTNF2 C1QTNF7 C1R C1S C1orf116 C3 C4B C4B_2 C5 C6 C7 C8A C8B CA14 CA3 CA4 CA5A CA8 CABYR CACNA1B CACNA1E CACNA1G CACNA2D1 CACNG8 CADM2 CADM3 CADPS CALB1 CALB2 CALCR CALN1 CAMK1D CAMK4 CAMKV CAPN6 CARD11 CBFA2T3 CBLN1 CBR1 CBS CCBE1 CCDC136 CCDC141 CCDC146 CCDC169-SOHLH2 CCDC177 CCDC180 CCDC181 CCDC198 CCDC81 CCKBR CCL13 CCL15 CCL18 CCL19 CCL2 CCL21 CCL28 CCL3 CCL4 CCL5 CCL8 CCN1 CCN4 CCND2 CCNI2 CCR5 CD177 CD19 CD2 CD22 CD247 CD34 CD38 CD3D CD3E CD3G CD5 CD5L CD6 CD7 CD70 CD74 CD8A CD8B CDC20B CDC50B CDCA7L CDH11 CDH12 CDH17 CDH22 CDH23 CDH3 CDH6 CDHR1 CDHR2 CDHR5 CDKN1C CDKN2A CDKN2B CDO1 CDX1 CDX2 CEACAM5 CEACAM6 CEACAM7 CELF5 CER1 CES1 CES4A CFAP91 CFAP95 CFI CFTR CGA CH25H CHGA CHGB CHI3L1 CHIT1 CHL1 CHODL CHRDL1 CHRDL2 CHRNA3 CHRNA4 CHRNA5 CHST13 CHST2 CHST8 CHST9 CILP CKM CLCA1 CLDN1 CLDN11 CLDN18 CLDN19 CLDN2 CLDN3 CLDN4 CLEC2L CLEC3B CLEC4E CLEC9A CLIC5 CLIC6 CLVS2 CMBL CMYA5 CNGA4 CNPY1 CNR1 CNTFR CNTN1 CNTN3 CNTN4 CNTNAP2 CNTNAP3 CNTNAP4 COCH COL10A1 COL11A1 COL12A1 COL14A1 COL15A1 COL16A1 COL17A1 COL1A1 COL1A2 COL20A1 COL28A1 COL2A1 COL3A1 COL5A1 COL5A2 COL6A3 COL6A6 COL8A1 COL8A2 COL9A1 COL9A2 COL9A3 COLEC11 COMP COPZ2 COX7A1 CPAMD8 CPB2 CPE CPN1 CPN2 CPNE5 CPXM2 CR1 CRABP1 CRABP2 CREB3L3 CRIP1 CRIPTO CRIPTO3 CRISPLD2 CRLF1 CRYAB CSMD3 CST1 CST4 CSTA CTCFL CTLA4 CTNND2 CTSE CTSV CTSW CTTNBP2 CTXND1 CUBN CXCL1 CXCL10 CXCL12 CXCL14 CXCL2 CXCL3 CXCL8 CXCL9 CXCR1 CYBRD1 CYP11A1 CYP26A1 CYP2B6 CYP2J2 CYP2S1 CYP4B1 CYP4F22 CYP4F3 CYP4X1 CYS1 DAB1 DAZL DCAF4L2 DCDC2 DCHS2 DCLK1 DCLK2 DCLK3 DCN DCX DDAH1 DDC DDX25 DDX3Y DDX43 DEFB1 DENND2C DENND2D DERL3 DES DGKB DGKK DHH DIO1 DIO2 DIO3 DIPK1C DIRAS1 DKK1 DKK2 DKK4 DLGAP2 DLGAP3 DLK1 DLL3 DMBX1 DMRT1 DMRTA2 DNAH11 DNAH2 DNAH8 DNAJA4 DNASE1L3 DNMT3L DPEP1 DPEP3 DPF3 DPP10 DPP6 DPPA2 DPPA3 DPPA4 DPPA5 DPT DPYSL4 DPYSL5 DQX1 DRD2 DSCAM DTX1 DUSP2 DUSP9 ECHDC3 EDA2R EDN3 EEF1A2 EFHD1 EFR3B EGR1 EGR2 EGR3 EHF EIF1AY ELAVL2 ELAVL3 ELFN2 ELMOD1 ELN ELOVL2 ELOVL3 ELOVL4 EMB EML6 EMX1 EMX2 EN1 EN2 ENO2 ENPP4 ENPP6 ENPP7 ENTPD2 ENTPD3 EOMES EPDR1 EPHA10 EPHA4 EPHA7 EPO EPS8 EPS8L3 ERAP2 ERBB4 ERICH5 ERVH48-1 ESM1 ETNPPL ETV1 ETV4 EVI2B EVPL EXOC3L4 EXPH5 EYA4 F13A1 F2 F5 F7 FA2H FAAH FABP1 FABP4 FADS6 FAIM2 FAM110C FAM111B FAM124B FAM133A FAM135B FAM149A FAM151A FAM162B FAM181B FAM221A FAM43B FAM9C FAP FAT3 FAT4 FATE1 FBLN2 FBLN5 FBN1 FBN2 FBXL16 FCAR FCGBP FCGR1A FCGR2B FCGR2C FCGR3B FCHO1 FCMR FERMT1 FGA FGB FGF11 FGF17 FGF19 FGF7 FGF8 FGF9 FGG FGL1 FHL1 FIBIN FLG FLRT2 FLRT3 FMO2 FMO5 FNDC1 FOLH1 FOLR1 FOS FOSB FOSL1 FOXA2 FOXF2 FOXG1 FOXH1 FOXI1 FOXI3 FOXJ1 FOXL2NB FOXN4 FOXP2 FOXQ1 FREM1 FREM2 FRMD5 FRMPD1 FRMPD3 FRRS1L FRZB FSD1 FSHR FSIP2 FST FTCD FXYD1 FXYD2 FXYD3 FXYD5 FYB2 FZD10 FZD5 GABBR1 GABRA2 GABRA3 GABRA5 GABRB2 GABRB3 GABRG1 GABRG2 GAD1 GADD45B GAL GAL3ST1 GALNT15 GALNT5 GATA3 GATA5 GATM GBP1 GBP2 GBP3 GBP5 GBX2 GC GCGR GDF10 GDF3 GDPD2 GFRA1 GFRA3 GGT5 GGT6 GIP GJA5 GJB1 GJB2 GJB3 GJB4 GLB1L2 GLB1L3 GLI2 GLI3 GLP2R GLRB GLTPD2 GNAO1 GNE GNG4 GNG7 GNLY GPC3 GPC4 GPD1 GPIHBP1 GPM6A GPR153 GPR183 GPR37 GPR55 GPR63 GPR68 GPR78 GPRC5A GPX2 GREM1 GREM2 GRHL2 GRIA3 GRID1 GRID2 GRIK3 GRPR GSC GSTA1 GSTA2 GSTM5 GSTT1 GTSF1 GUCA1A GZMB HABP2 HACD1 HAL HAND1 HAP1 HAPLN1 HAS1 HAS2 HAVCR1 HBA1 HBA2 HBB HBE1 HCAR2 HCN1 HCN4 HDC HDGFL1 HENMT1 HEPH HERC5 HES2 HGD HHEX HHIP HIVEP2 HLA-DQA1 HLA-DQA2 HLA-DQB2 HLA-DRB5 HLF HMGA2 HMGCS2 HMX1 HNF1B HNF4G HOATZ HOGA1 HOOK1 HORMAD1 HOXA2 HOXA3 HOXA7 HOXB13 HOXB2 HOXB8 HOXB9 HOXC10 HOXC11 HOXC13 HOXD13 HP HPGD HPN HPX HR HRC HRG HS3ST4 HS6ST2 HS6ST3 HSD11B1 HSD17B2 HSH2D HSPB6 HSPB7 HTR2A HTR2C HTRA3 HYAL4 IBSP ICAM1 ICAM5 ICOS IFI27 IFI44L IFT27 IGF1 IGF2 IGFBP5 IGFBP6 IGFN1 IGLL5 IGLON5 IGSF1 IGSF23 IGSF9 IGSF9B IHH IKZF3 IL1B IL1RN IL22RA1 IL2RA IL2RB INA INHBA INS-IGF2 INSYN1 INSYN2B IQSEC3 IRF4 IRX1 IRX2 IRX4 ISL1 ISLR ISLR2 ISX ITGA2B ITGA8 ITGB4 ITGB6 ITGB7 ITGBL1 ITIH1 ITIH2 ITIH4 ITIH5 ITK ITLN2 ITM2A ITPRID1 JAM2 JCHAIN JPH3 JPH4 KCNA5 KCNA6 KCNB1 KCNC3 KCND2 KCNF1 KCNG1 KCNH2 KCNIP1 KCNIP3 KCNJ10 KCNJ13 KCNJ16 KCNJ3 KCNK1 KCNK12 KCNK15 KCNN1 KCNQ2 KCNQ3 KCNV1 KCNV2 KDM5D KEL KHDC1L KHDC3L KIAA0408 KIAA1755 KIF1A KIF5A KIRREL2 KLB KLF15 KLF4 KLHDC8A KLHL14 KLHL31 KLHL4 KLK13 KLK6 KLK8 KLRB1 KLRD1 KLRG2 KLRK1 KNDC1 KNG1 KRT17 KRT4 KRT7 KRT80 L1CAM L1TD1 LAMA1 LAMA3 LAMC3 LAMP5 LCK LCN15 LCN2 LCT LEF1 LEFTY1 LEFTY2 LGALS2 LGALS3BP LGI1 LGSN LHFPL3 LHFPL4 LHX1 LHX2 LIN28B LIPC LIPE LIPG LMNTD1 LMO3 LMOD1 LMX1A LMX1B LONRF2 LRFN5 LRP11 LRP2 LRRC15 LRRC17 LRRC4B LRRC7 LRRIQ1 LRRN1 LRRN2 LRRN3 LRRTM1 LRTM2 LSP1 LTK LUM LURAP1L LUZP2 LUZP4 LY6H LY9 LYPD2 LYPD6B LYVE1 MAB21L4 MAEL MAG MAGEA3 MAGEA8 MAGEB1 MAGEB17 MAGEB2 MAGEC2 MAMDC2 MAN1C1 MAOA MAOB MAP1A MAP7D2 MARCO MARK1 MASP1 MAST1 MAT1A MATK MATN2 MATN3 MBL2 MCOLN3 MDGA1 MED12L MEDAG MEGF10 MEIS3 MEOX1 MEOX2 MEP1A MFAP4 MFAP5 MFSD2A MFSD6L MGAM MGAM2 MGAT5B MGP MICA MISP MIXL1 MKX MLC1 MLF1 MLLT3 MLPH MLXIPL MME MMP1 MMP12 MMP13 MMP2 MMP28 MMP7 MMP9 MOBP MOGAT3 MOK MOXD1 MPO MPPED2 MPV17L MS4A10 MSANTD3-TMEFF1 MSRB3 MSX2 MT1E MT1F MT1X MT2A MTCL3 MTTP MUC13 MUC15 MUC16 MUC17 MUC3A MUC5B MUC6 MUCL3 MX1 MYB MYBPC2 MYEF2 MYH11 MYH14 MYH7 MYL4 MYL7 MYLK3 MYO16 MYO18B MYO1A MYO3A MYOCD MYOG MYOM2 MYRIP NAA11 NACAD NALCN NANOG NANOS3 NAP1L2 NAP1L3 NAT8 NAV3 NCAM1 NCAM2 NCAN NCCRP1 NCR1 NDNF NECTIN4 NEFH NEFL NEGR1 NEK2 NELL2 NEU4 NFIB NFIX NFKBIZ NGFR NHERF4 NKAIN1 NKAIN4 NKG7 NKX2-1 NKX2-5 NKX2-8 NLGN4Y NLRP12 NLRP2 NLRP7 NLRP9 NMRK2 NNMT NOG NOMO3 NOS1 NPAP1 NPAS3 NPFFR2 NPPB NPR3 NPTX2 NPW NPY1R NQO1 NR0B2 NR1H4 NR4A1 NR5A1 NRAP NRG1 NRGN NRIP3 NRK NRXN1 NRXN2 NSG1 NTM NTN1 NTNG1 NTNG2 NTRK2 NTRK3 NTS NTSR1 NUDT10 NUDT11 OAS1 OAS3 OASL OCA2 OCIAD2 OGN OLFM1 OLFM4 OLFML2B OLR1 OMD ONECUT2 OOEP OPHN1 OR13A1 OR14C36 OR2T4 OR2T6 OR51B5 OR51Q1 ORM1 ORM2 OSBPL5 OSMR OSR2 OTC OTUD7A OTX1 OTX2 OXCT1 OXTR P2RX5 P2RY10 P2RY12 P3H2 P4HTM PAH PAK3 PALM2AKAP2 PALM3 PAMR1 PAPPA PAQR5 PAQR9 PARVB PAX1 PAX2 PAX5 PAX6 PCBP3 PCDH10 PCDH18 PCDH20 PCDH7 PCDH8 PCDHA1 PCDHA10 PCDHA11 PCDHA12 PCDHA13 PCDHA2 PCDHA3 PCDHA4 PCDHA5 PCDHA6 PCDHA7 PCDHA8 PCDHA9 PCDHAC1 PCDHAC2 PCDHB2 PCDHB3 PCDHB5 PCDHB6 PCDHB7 PCDHB8 PCDHB9 PCP4 PCP4L1 PCSK1N PCSK2 PCSK9 PCYOX1L PDCD1LG2 PDE10A PDE11A PDE6G PDLIM3 PDPN PDX1 PDZK1 PDZK1IP1 PDZRN4 PEG10 PEG3 PGLYRP2 PGM5 PGPEP1 PHLDA2 PI16 PIANP PIGR PIK3R5 PITPNM3 PITX1 PITX2 PIWIL1 PKD1L2 PKHD1L1 PKIA PKP1 PLA1A PLA2G2A PLA2G2D PLA2G4F PLA2G5 PLAAT4 PLAC9 PLAT PLBD1 PLCB4 PLCXD3 PLEKHG4 PLEKHG4B PLG PLP1 PLPP2 PLPPR1 PLPPR3 PLPPR4 PLVAP PLXDC2 PLXNA4 PLXNB3 PNMA3 PNMA5 PNPLA3 PODXL2 POMC PON3 POSTN POTEC POU2F2 POU3F2 POU3F3 POU4F3 POU5F1 PPP1R14C PPP1R1B PRAME PRAP1 PRDM14 PRELP PRF1 PRKAA2 PRKAR2B PRKCB PRKCG PRLR PRND PRNP PROC PRODH2 PROX1 PROZ PRPH PRR15L PRR36 PRRG4 PRRT4 PRRX1 PRRX2 PRSS1 PRSS12 PRSS33 PRTG PSAPL1 PSAT1 PSORS1C2 PTCHD1 PTGDS PTGER2 PTGER3 PTGES PTGFR PTGS2 PTHLH PTPN13 PTPN3 PTPRN PTPRZ1 PTX3 PWWP3B PYY RAB27B RAB3A RAB6B RAMP3 RASD1 RASEF RASSF10 RASSF2 RASSF6 RBBP8NL RBM46 RBMS3 RBP2 RBP4 RBP7 REEP6 RELN REM1 RET RFLNA RFPL2 RFTN1 RGN RGS1 RGS11 RGS8 RHBG RHOBTB3 RIMBP2 RIMKLA RIMS2 RIMS4 RIPPLY1 RIPPLY3 RNASE1 RNASET2 RNF128 RNF17 RNF182 ROBO2 RORC RPGRIP1L RPL3L RPS4Y1 RPS6KL1 RRAD RSPO3 RUNX2 RXRG RYR1 S100A14 S100A6 S100A8 S100A9 S100B SBK2 SCARA5 SCEL SCG2 SCG3 SCGN SCML1 SCN2A SCN3A SCN7A SCN9A SCNN1A SCRG1 SCUBE2 SDK2 SDR42E1 SELE SELL SELP SEMA3C SEMA3D SEMA3E SEMA5B SEPHS2 SEPTIN3 SERPINA1 SERPINA10 SERPINA11 SERPINA3 SERPINA4 SERPINA5 SERPINA6 SERPINA7 SERPINB5 SERPINB9 SERPINC1 SERPIND1 SERPINE1 SERPINF2 SERTAD4 SEZ6L SFN SFRP2 SFRP4 SFRP5 SGCD SH2D4A SH3GL3 SH3TC2 SHD SHISA2 SHISA3 SHISA9 SHISAL1 SHISAL2B SHOX2 SIDT1 SIGLEC1 SIGLEC10 SIGLEC12 SIGLEC14 SIM1 SIX1 SIX2 SIX3 SIX4 SLAMF7 SLC10A1 SLC13A2 SLC13A4 SLC13A5 SLC15A1 SLC16A3 SLC17A4 SLC17A7 SLC17A8 SLC19A3 SLC1A1 SLC1A7 SLC22A2 SLC22A3 SLC22A31 SLC22A6 SLC22A7 SLC22A8 SLC22A9 SLC24A3 SLC24A5 SLC25A18 SLC25A27 SLC27A2 SLC27A6 SLC28A2 SLC28A3 SLC2A2 SLC2A3 SLC30A10 SLC34A2 SLC35A3 SLC35F3 SLC35G1 SLC38A1 SLC38A3 SLC38A4 SLC38A5 SLC39A4 SLC39A5 SLC44A4 SLC44A5 SLC4A11 SLC4A4 SLC51A SLC5A1 SLC5A12 SLC5A5 SLC5A9 SLC6A19 SLC6A3 SLC7A1 SLC7A14 SLC7A3 SLC7A4 SLC7A5 SLC7A7 SLC7A9 SLCO4A1 SLFN13 SLIT1 SLIT2 SLITRK2 SLITRK4 SLITRK5 SLITRK6 SLN SMAD6 SMARCA2 SMIM24 SMLR1 SMOC2 SNAP25 SOAT2 SOHLH2 SORCS1 SORCS2 SORCS3 SOSTDC1 SOWAHA SOX11 SOX2 SOX5 SOX6 SOX8 SOX9 SP5 SP7 SP8 SPAG6 SPATA18 SPATA31C1 SPATA31C2 SPDYC SPESP1 SPIB SPINK1 SPN SPOCK1 SPOCK2 SPOCK3 SPON1 SPP1 SPRR3 SPTBN2 SPTLC3 SPTSSB SRARP SRPX SSC5D SSPN SSTR5 ST6GAL2 ST6GALNAC1 ST8SIA2 ST8SIA3 ST8SIA5 STAC STARD9 STEAP4 STK26 STK32B STMN2 STOX2 STX1B SULF1 SULT1E1 SULT2A1 SULT4A1 SUSD2 SUSD4 SV2B SVOPL SYBU SYCP2L SYNDIG1L SYNPO SYNPO2 SYT11 SYT12 SYT13 SYT14 SYT3 SYT6 SYT8 SYT9 SYTL4 SYTL5 TAFA2 TAFA4 TAFA5 TAGLN3 TANC2 TBL1Y TBX15 TBX18 TBX20 TBX21 TBX4 TBX5 TC2N TCEAL2 TCEAL5 TCEAL7 TCF21 TCL1A TCL1B TDRD10 TDRD15 TDRD5 TDRD9 TENM1 TENT5C TESPA1 TEX11 TF TFAP2C TFF1 TFF3 TFPI2 TFR2 THBS1 THBS2 THBS4 THEM4 THPO THSD1 TIGIT TIMP1 TINCR TKTL1 TLL2 TLX1 TM4SF4 TM4SF5 TMEFF1 TMEFF2 TMEM100 TMEM108 TMEM119 TMEM130 TMEM132B TMEM132C TMEM132D TMEM145 TMEM151B TMEM176A TMEM176B TMEM178B TMEM190 TMEM255A TMEM59L TMEM82 TMPRSS2 TMPRSS6 TMSB15A TNC TNFAIP6 TNFRSF11A TNFSF15 TNFSF9 TNNC1 TNNI3 TNNT1 TNNT3 TNS4 TOX TP63 TPPP3 TPTE TRABD2B TRAM1L1 TRDN TREM1 TRH TRHDE TRIM10 TRIM15 TRIM36 TRIM58 TRIM60 TRIM61 TRIML2 TRPA1 TRPC4 TRPC5 TRPC7 TRPV6 TSHZ2 TSPAN2 TSPAN8 TSPEAR TSPOAP1 TSPYL5 TSPYL6 TSTD1 TTC29 TTLL6 TTR TTYH1 TUBB2B TUBB3 TUBB8 TWIST1 TWIST2 UBD UBE2L6 UCHL1 UGT2A3 UGT2B15 UGT2B7 UGT3A1 UGT3A2 UGT8 ULBP3 UMODL1 UNC13A UNC5D UNC80 UNC93A UPK1B UPK3A USH1C USP9Y UTF1 VAT1L VENTX VEPH1 VGLL3 VIPR2 VLDLR VSIG4 VSNL1 VSTM2L VSTM4 VTN VWA3B VWDE WDR17 WDR6 WDR72 WDR87 WFDC1 WFDC2 WFIKKN1 WIF1 WIPF3 WNT2 WNT2B WNT4 WNT7B WT1 XDH XIRP1 XPNPEP2 XYLT1 YBX2 ZAN ZEB1 ZFHX4 ZFP3 ZFP42 ZFPM2 ZFR2 ZFY ZG16 ZIC2 ZIC3 ZIC5 ZIM2 ZNF208 ZNF215 ZNF257 ZNF280A ZNF311 ZNF469 ZNF486 ZNF492 ZNF534 ZNF560 ZNF626 ZNF676 ZNF704 ZNF728 ZNF729 ZNF747 ZNF792 ZNF831 ZNF90 ZNF98 ZNF99 ZSCAN10

Column: 42003_2020_1267_MOESM3_ESM.xlsx-Supplementary_Table_11-Unnamed_6
Caption: A total of 5**1**  Supplementary Data 1–12
Genes (5): KIT KRAS NRAS TP53 VHL

Column: 42003_2020_1267_MOESM3_ESM.xlsx-Supplementary_Table_12-Supplementary_Table_12_Targeted_genes_and_regions_in_U-Tokyo_Onco-panel_ver_1
Caption: A total of 5**1**  Supplementary Data 1–12
Genes (367): ABL1 ABL2 AFF3 AKT1 AKT2 AKT3 ALK AMER1 APC AR ARHGAP35 ARID1A ARID1B ARID2 ASXL1 ATM ATR ATRX AURKA AURKB AXIN1 AXIN2 AXL BAK1 BAP1 BARD1 BCL10 BCL2 BCL2L1 BCL2L2 BCL6 BCOR BCORL1 BIRC3 BLM BRAF BRCA1 BRCA2 BRIP1 BTK BUB1B CAPRIN2 CARD11 CASP8 CBFB CBL CBLB CCND1 CCND2 CCND3 CCNE1 CD274 CD79A CD79B CDC27 CDC73 CDH1 CDK12 CDK4 CDK6 CDK8 CDKN1A CDKN1B CDKN2A CDKN2B CDKN2C CEBPA CHEK1 CHEK2 CIC COL2A1 COL5A1 COL5A2 CREBBP CRKL CRLF2 CSF1R CSMD1 CSMD2 CSMD3 CTCF CTNNA1 CTNNB1 CUL3 CYLD DAXX DDB2 DDR2 DICER1 DKK1 DKK2 DKK3 DKK4 DNMT3A DPPA3 DROSHA DST ECT2L EGFR EP300 EPCAM EPHA3 EPHA7 EPHB1 ERBB2 ERBB3 ERBB4 ERCC5 ERG ESR1 ETV1 ETV4 EWSR1 EZH2 FANCA FANCC FANCD2 FANCE FANCF FANCG FAS FAT1 FBXO11 FBXW7 FEV FGF19 FGF3 FGF4 FGFR1 FGFR2 FGFR3 FGFR4 FH FLCN FLI1 FLT1 FLT3 FLT4 FOXL2 FOXO1 FOXP1 FUBP1 FUS FZD10 FZD3 GAB1 GATA1 GATA2 GATA3 GLI1 GNA11 GNAQ GNAS GPC3 GRB2 GRIN2A H3-3A H3-3B H3C2 HNF1A HRAS HSPH1 IDH1 IDH2 IGF1R IGF2 IGF2R IKBKE IKZF1 IL6ST IL7R INO80D IRF4 IRS2 JAK1 JAK2 JAK3 JMJD1C JUN KDM5C KDM6A KDR KEAP1 KIT KLF4 KLF6 KMT2A KMT2B KMT2C KMT2D KRAS LGR5 LIN28A LIN28B LMO1 LRP1 LRP1B LRP5 MAP2K1 MAP2K2 MAP2K4 MAP3K1 MAP4K3 MAPK1 MAPK3 MCL1 MDM2 MDM4 MED12 MEN1 MET MITF MLH1 MRE11 MSH2 MSH6 MTMR4 MTOR MUC16 MUC4 MUTYH MYC MYCL MYCN MYD88 MYH2 MYOD1 NANOG NBN NCOA1 NCOA2 NES NF1 NF2 NFE2L2 NFKBIA NKX2-1 NOTCH1 NOTCH2 NOTCH3 NOTCH4 NPM1 NRAS NSD1 NTRK1 NTRK3 OBSCN PALB2 PARP1 PAX3 PAX5 PAX7 PBRM1 PDCD1LG2 PDE11A PDGFRA PDGFRB PEG10 PHF6 PHOX2B PIK3C2B PIK3CA PIK3CB PIK3CD PIK3CG PIK3R1 PIK3R2 PINK1 PLAG1 PLVAP PMS2 POLE POU5F1 PPP2R1A PRB2 PRDM1 PRDM9 PRKAR1A PRKCZ PRKDC PRKN PTCH1 PTEN PTPN11 PTPRB PTPRD PTPRN PTPRO PTPRT PZP RAC1 RAD17 RAD50 RAD51 RAF1 RARA RB1 RET RHOA ROBO1 ROS1 RSPO2 RUNX1 RUNX1T1 SDHA SDHB SDHC SDHD SETD2 SF3B1 SHC1 SHOC2 SLC6A18 SLC7A8 SMAD2 SMAD3 SMAD4 SMARCA2 SMARCA4 SMARCB1 SMO SOCS1 SOS1 SOX2 SOX9 SPEN SPOP SPRED1 SPRY4 SRC STAG2 STAT3 STK11 SUFU SYK SYNE1 TCF3 TCF7L2 TENT5C TERT TET1 TET2 TET3 TFAP2C TGFBR2 THAP12 TIAM1 TNFAIP3 TNFRSF14 TOP1 TP53 TRAF7 TRIM60 TSC1 TSC2 TSHR U2AF1 USP28 VHL WT1 XPC XPO1 XRCC2 ZMYM3 ZNF2 ZNF518B ZRSR2
